Paper: PMC12824659 (part 8 of 9)
Gene lists read by software from the paper's tables and supplementary files (Rummagene). Names were converted to human gene symbols, whatever the organism studied; row order is not kept.

Column: BLOOD_BLD-2024-027692-mmc9.xlsx-Zhang_et_al-Unnamed_86
Genes (1549): PHC2, LTBR, WWTR1, NFKB2, HIVEP3, PARP14, PAWR, ISLR, HMOX1, FARP1, FZD8, RHOU, TCF7L2, PI4KB, KCNJ15, MOB3C, ACER3, TMED7, TRIM5, MFSD2A, SHISA4, TMEM41B, NR2F1, SEC24A, KCNK17, ALPL, IVNS1ABP, BMP5, PLIN1, KRABD5, APOE, VPS37A, MTCL2, NAV1, IPMK, PLAU, TFPI2, SBF2, MXRA5, LGALS3BP, ZC3H12A, NMB, CACHD1, EPS8, TGIF1, SGCB, GOLGA2, CXCL2, PNPLA2, HMGCS1, TMEM98, CSPP1, CTTNBP2NL, SLIT2, SEMA6D, EML4, EPDR1, MAP4K5, MMP2, IRS1, WWC2, MAGI1, FOSB, SMAD3, REV1, NAB2, SRFBP1, WTIP, VCAN, CISH, SLC27A3, AZI2, RHOBTB3, LEPR, SLC20A2, SYNPO, KCNE4, SEC14L1, ID2, SPRY2, SORBS2, NAB1, LRP11, ZNF787, FAM20C, ANXA2, SULF1, ABCC9, RAB20, SUSD2, SERINC1, PPP3CA, GPC1, NCKAP5L, MON2, DUSP1, SQSTM1, IFFO2, CREB5, SERTAD2, TUBB2B, URGCP, MYO10, TMEM200A, CRIP2, RAB3IL1, RALA, PPFIA1, LIMA1, PAPPA, APPBP2, BTG3, GNE, PPP1R13B, ASXL1, PEAK1, RCN3, PFN2, TMEM176A, RIN1, FOXO3, MAN1C1, PER3, SLC25A25, PER2, GADD45B, EHD1, RSPH3, TBC1D12, NCOA1, KITLG, RCN1, PARD3, SLC39A14, SIK1, CNPY4, ZC2HC1A, TSLIG3A, IRX3, LAMC1, IL17RE, SEMA3C, PPP1R15B, BMP2, NEDD4L, SPATA6, CRY2, HS6ST1, GLIS3, DYNC2LI1, SOD3, SPRED2, HOXB7, EML1, SLC4A7, FAT3, LAMB1, PLAAT3, BDH2, PLXND1, PTGFR, CCN1, KLF9, NAV3, MYO1E, DNTTIP2, SH3GL1, FN1, DCAF5, DGAT2, DUSP16, ATP1B1, SGPP1, ITGAV, HGS, RTN4, MEIS2, SGPL1, CHSY1, COL1A2, MGP, PPARG, CXCL12, ACSS3, MAP2K4, GLDC, ETS1, MRFAP1, EHD2, TMEM176B, A4GALT, EPB41L4B, ATP9A, TBX3, TMT1A, CYP1B1, HGF, IL6ST, GLT8D2, ALDH1A3, RRAGC, HK2, TNFRSF10B, CTSO, KLHL25, ZNF281, FERMT2, OSR2, PTGER4, ZNF654, PCSK5, FAM3C, GAS1, ADIRF, TNFAIP6, ZNF136, STARD8, AKIRIN1, LPP, PLK2, TXNDC15, TPPP3, PITX2, RFTN1, DMPK, GPR153, TENM2, LY6K, AKAP12, TPRG1, ODF2L, PODN, TMEM88, PTGIS, PHF13, DZIP1, ZFAND3, DLX2, SEC24D, RLF, PABIR1, NNMT, CEP170B, PLEKHH2, PID1, CRISPLD1, EFNA5, BHLHE40, SMYD4, ATN1, DOCK6, SLPI, SLC4A2, PPP1R12B, PKNOX1, NTRK2, FMO3, ANG, MRAS, SLC1A5, TNC, WDR35, COL16A1, IGFBP6, IFI35, SLC16A2, LAMB2, SMARCA1, DYNC1I1, STAT2, APPL2, LEPROT, TP53BP2, KRT28, TANK, PANX1, LIF, SNED1, NOTCH3, PPP2R3A, RASD1, SNX21, NLGN1, NHERF2, MORC4, MAPK8IP1, TMTC2, MXRA7, ZNF217, FOXO1, HIPK1, SOCS1, RBP1, SLC7A5, IRF1, SLC25A12, LRP1, NEDD9, NBL1, ADAMTS2, S100A13, RGL3, NT5C3B, IGFBP4, CHMP1B, LTBP2, BATF3, NT5E, SH3PXD2B, DDX24, TIPARP, TM9SF4, MARS2, PTPN13, MDFI, SEPTIN11, MMP14, SNX7, DST, ARID5B, TFE3, SLK, C2CD2, TF, GGT5, RTN4RL1, SESN2, FAM13A, DVL3, PARD3B, PHLDA2, ZNF608, THBS1, KBTBD2, GNAI1, C1RL, BRMS1L, SFRP1, TMEM108, OSBPL10, MED31, IFITM1, TJP1, AASS, NKX3-1, DCUN1D3, FGFRL1, MMP19, C7, RAI14, LACTB2, PABPC4L, PLS3, TBL2, LRRC32, HP, C1R, RYBP, LAMA4, TPM2, ZBTB2, VEGFC, CLSTN2, CAMTA2, DSE, CFD, SAV1, CDH11, PPARD, SKI, FOXD1, ANXA5, TTC28, LRRC4C, SLC27A1, TRIO, PLSCR1, UBE2D1, PRRX1, AFAP1, VMP1, NCKAP1, PTN, MAP4, GAL, MAFK, RBMS1, ZNF275, CADPS2, DUSP7, NLGN2, TRIM42, NSG1, SNAI2, PALM2AKAP2, JMJD6, OTUD7B, KLF10, NRSN2, LDLR, ADH1B, OASL, HYAL2, PRSS23, LBP, SLC30A7, TNFRSF12A, KLF2, SLC35C1, ZCCHC24, FNIP2, AHR, GADD45A, KIAA0040, CSRP2, ZNF503, DDX21, ASPA, UBR3, NFIB, APOD, CMTM4, RCAN1, GPC4, PIGA, PCDH18, TSHZ3, PARVA, IER3, ITGA1, RFTN2, GABARAPL1, SOWAHC, LARP6, DZIP3, DDX5, FGFR1, TMEM37, TMEM158, IQSEC2, FOSL1, TAGLN, KCTD7, RND3, LACTB, FRZB, VWA1, OSBPL5, HIF1A, THBS2, UGCG, FNDC4, SMOC2, TIMM23, PLEKHF1, MMD, RBFOX2, SPARC, CMYA5, ZBTB4, LONRF1, FAM110B, REEP3, ZFP36, MALL, DDR2, SLIT3, CTSK, SPAG9, SLC39A1, SNAI1, PHRF1, ZFP36L1, IL17RC, BIN3, HFE, VAPA, OSTM1, TNFSF10, REEP5, COL6A2, CD248, PDGFRB, MPRIP, SERPING1, CD63, WFDC2, NUAK1, ZNF644, BMPR2, NFIL3, AEBP1, LRRN3, BICC1, PCLO, RING1, PMEPA1, DENND5A, DCN, SATB2, DUSP5, RHOB, CAV2, DPH3, PTX3, ANKRD35, ARHGEF17, JUND, USP12, MMRN2, PPP2R1B, HES4, STK3, ADAMTS7, STX12, TEAD1, GNPNAT1, TEX14, SNCG, HNMT, SCML1, NFE2L2, USP42, MDK, LDLRAD3, ARHGAP31, IER5, EDNRB, RUNX1, PITPNB, RFX2, ABI2, EIF4G3, PKD1, YAP1, CDKN1C, NAV2, HAPLN3, TAF13, SH3PXD2A, TMTC1, CTSF, RBPMS, GINM1, SYNE1, PLEKHH3, GLA, GTPBP4, CXCL3, AKR1C2, FGFR2, FHOD1, UNC5B, RAB7A, ZFC3H1, NCKAP5, LRRC8A, ABCA9, ARSJ, JUNB, DAPK3, GLUD1, LPAR6, POLR1F, DGKH, CSF1, YES1, ADPRH, INSIG2, MXRA8, ARHGAP21, HMOX2, PTK2, SLC2A10, SPRY4, C1QTNF6, FBXO32, SLC22A3, CDC42EP3, ITIH5, HBEGF, EGFLAM, TUBB6, NOTCH2, GLIS2, DUSP14, GABRE, VPS54, ADRB1, PMP22, RBM25, ARHGEF10, HEG1, IFITM3, RGS16, MIDN, CNOT12, MAP7D1, SENP5, ANKRD42, NPIPB5, PI4K2A, TNFSF12, WASF3, LRRC1, OSMR, DENND2A, HLA-F, COL15A1, SIX1, STEAP1, SHISA2, IRX2, TBC1D9, PRICKLE2, CD276, SGCE, ACACB, RAB18, ZBTB43, NHS, CHMP5, NMT2, FSTL1, H3-3B, TMEM100, ENPEP, CRYAB, FZD1, STARD13, NID2, CTU2, ERF, DAB2, BPIFB1, RAB11FIP5, ZFHX4, RAB21, FKBP9, PJA1, CORO6, MLF1, NUPR1, ICAM1, DIP2C, PLXNA1, STEAP4, FZD5, SBNO2, THAP2, PSME4, BACE1, JMJD1C, BOC, MSX1, FNDC1, NFKBIB, SPATA2L, RARRES2, TRIM47, EMP2, IRX5, SYDE1, DCLK1, SREBF1, SERTAD1, ZNRF3, NGFR, NDRG1, ADAM17, RASL11A, CTNNB1, RSPO1, IRF2BP2, ZNF462, NR1D2, VGLL3, VCL, LPL, CYP4X1, TNRC6C, B4GALT5, VGLL4, RAPH1, UAP1, LAPTM4A, MARK4, JAM3, NLGN4X, CD44, ZBTB21, RHOC, PTPRG, MSC, DENND5B, NXT1, CHERP, LMO4, CRIM1, ACBD3, RGCC, EMC2, SSH1, PRKCA, UBQLN2, HELZ2, COPS2, MYO1C, KIFC3, ID1, FBXO30, TDRD3, PLOD2, DYNLL2, NIBAN2, MAST4, EIF4E, CFH, WIPF3, MEDAG, RRAD, LOX, S100A11, ZFAND5, IFI16, ATP13A3, TPST1, COL7A1, LRIG3, LUM, SPIRE1, TOP1, HOMER1, EPB41L1, FST, SLC9A1, AHNAK, CSAD, SPRED1, COL1A1, CTSC, EGR1, CYBRD1, ZSWIM6, CCDC80, CCL2, STAM2, PAM, TSC22D1, NR4A1, ADAMTS4, MAT2A, AIFM2, PEDS1, RRAGA, PLEKHS1, GABBR1, NOLC1, SLC1A3, ID4, MAP2K3, NR1D1, ANGPTL2, EGR3, PLEC, ANGPT1, TNS3, NBPF15, MYOF, TLN2, CAMK2N1, SDE2, PDK4, CEBPB, NECAB1, FAS, CEBPA, PPIC, SOCS2, ELOVL5, ADCY3, PREX2, KLF4, ANK3, RELB, COL5A3, IFIT5, ZNF460, ATP2A2, SPRY1, MAF, BBOX1, TXLNA, PCDHB10, PSMD12, BHLHE41, ARL4D, CBLN2, RSPO3, PPFIA2, LIFR, MAFB, CCN6, CMTM8, ARRDC3, NRP1, EXT1, NFKBIA, RRN3, TLCD3A, ARHGAP32, MCAM, HIC1, ADAMTSL3, UACA, CHRD, GFRA1, GNAL, PHLDA3, DNMBP, BMP1, GPR88, BIRC2, NFIX, DAPK2, FLOT1, NECAB3, HTRA3, SLFN5, DNAJB4, TMEM132C, PDE1A, PLAC9, FGF7, VCAM1, MYO1B, BZW1, APP, VASN, S1PR1, SEC62, CHI3L2, SNTB2, NUP153, FAM43A, RRAS, OLFML2B, CYB5D1, SIAH1, STK39, DSTN, ARF4, BCAR1, BAG3, MAP1LC3B, EVI5, FKRP, FAM114A1, SLC41A2, SMARCD3, TP53INP2, GCH1, RASSF8, ARHGAP42, EXT2, TSPAN4, BAHD1, CALD1, RRBP1, PGM3, EGFR, YY1AP1, ATL2, JUN, IGFBP7, PPP1R15A, TAF4B, EMILIN1, ZCCHC14, ARHGAP10, SMURF2, TPBG, ZFP36L2, PDZRN4, NOD1, SPARCL1, IRAK2, SOCS6, MT1M, TMEM119, YTHDF2, TEAD3, CSRNP1, NOP16, RNF180, FBXL12, TNFRSF1A, MAP1LC3A, CHD7, IFIH1, TMCC1, PHLDA1, TPM1, IFITM2, MICALL2, ZDHHC14, ZNF593, S1PR3, CDC42EP1, ACKR3, COL28A1, CMTM3, LGI4, C1QTNF1, MMP28, APOL6, CTNNA1, TMEM63B, TNFRSF11B, LRP4, COPZ2, CDV3, PTPRK, PPP1R13L, CLIC4, MYLIP, CDO1, KLHL21, THSD7B, FKBP10, CEBPD, ADM, TBX15, SHC2, CHST2, MAPK6, MAP4K4, ESM1, CYTH3, TBC1D15, NPR2, AMOTL2, GIPC1, SGMS2, GHR, FRMD4A, NDN, DNAJA1, RHEB, PTGS2, NCALD, IGFBP3, SRSF5, SOD2, MTARC2, SYNPO2, SRPX, WTAP, TUSC1, ABHD5, CRH, RFX1, LPIN1, RIPK1, COLEC12, MRC2, EMCN, MAML2, HSPA1B, SAMD4A, SEPTIN4, SSTR2, ZMYND15, DAAM2, TDO2, TUSC3, EFHD1, RNF146, GPX8, SPATS2L, EYA1, NME3, PGF, ACO1, DRAM2, BMP4, BGN, FHL1, GBP1, TMEM47, MAP4K3, METRN, CKAP4, CLTB, SNTA1, SHB, CYP27A1, DSEL, CDC42EP2, CLMP, LENG8, DOT1L, ADAMTS9, PODNL1, DNAJC18, GJA1, SOCS3, POLR1C, SEPTIN10, SEMA7A, CNTFR, CDC42EP5, TRIB1, RDX, TXLNG, TIAM2, STX5, GOLM1, MRPL32, DNAJC25, DMD, AFAP1L2, RAMP2, GCLM, TIMP4, TRAF3, FZD7, DCUN1D4, ALX4, NRP2, ASAP3, PDGFRA, UTP3, SFRP5, SLC7A10, ZNF703, TBC1D16, SGMS1, AEN, PALLD, RGL1, FOXC2, NUFIP1, ELL2, FAM219A, ACSL3, ACVRL1, ABI3BP, MAPRE3, FBXL7, LGALS3, RIGI, MBD6, SCARA3, YAF2, CD200, MAP1B, CRY1, PTGES, ARHGEF28, SMPD1, SLC19A2, IGFBP5, ZNFX1, NFATC4, KLF6, LATS2, HYCC1, CA13, ARL4A, BLZF1, AK4, OLFML1, UBE2N, RHOD, MYO6, SLC22A17, PER1, TRIP6, EEA1, LMNA, CCDC71L, PDE4DIP, ANK2, DMWD, PLEKHA4, SEPTIN8, GNA11, FMO4, SPATA20, CHRDL1, WDR86, SMURF1, NBPF9, INSIG1, EFNB1, NET1, RNF19B, FAT1, ITPKC, TRABD2B, SENP6, RGMB, LHFPL2, TRAK1, ATF3, DLG5, ID3, FBXO17, SOCS5, SMOC1, AGRN, SYT15, SLC16A1, TNFRSF19, TWIST1, ENC1, NR2F2, PPP2CB, LRRC10B, HIC2, TCF7L1, GMDS, SIK3, EBF1, DENND2C, AHI1, HSPA1A, RRP15, SNAPC1, GPR137B, RCL1, KIAA1671, ADAMDEC1, MCC, HECTD2, PLIN2, CITED2, SIX2, TRIP10, ZNF436, FMOD, AGTR1, C1S, GLTP, FADS3, IFNGR2, ZNF117, CDC42EP4, TNFAIP8, UBE2H, SH3D19, SPATA2, AMOTL1, COL5A2, KDM6B, ABCA1, ERRFI1, LMCD1, NFAT5, NFIC, COL6A1, CLCF1, PITRM1, SOX9, EPHA2, COX7A1, SDC2, PPRC1, GPRC5B, MATN3, FAM20A, PDE8A, SAMD4B, IGFBP2, FILIP1, CEPT1, PLIN4, ANKIB1, MARK1, ABCA6, PROCR, COL4A1, SEMA4C, CEP112, H2AJ, COL3A1, ZNF565, ZNF335, LRRC17, NCAM2, MCL1, ZNF423, IGF2, PLSCR4, ITGB5, CRISPLD2, COL4A2, ZC3H3, CETN3, SBDS, ITPRIP, MT2A, ZNF829, SCUBE1, PPP1R3G, LZTS2, MEGF8, TYW1, PLEKHG2, ARL4C, TWSG1, DLC1, FAM13C, SDC4, ASPH, EPAS1, TSPAN6, LRRC8B, CAMSAP2, DMRTA1, CHL1, MAK16, PDGFRL, NAF1, ZCCHC2, MORF4L2, CD40, BAMBI, BMPER, DUSP4, CDKN1A, RAB10, PRPSAP1, PELI1, PURA, GPM6B, ARL13B, SPHK1, PPP3CB, ZNF532, MRGPRF, SLC37A3, LOXL1, PLAUR, NPTN, EFEMP2, FBLIM1, MT1E, SLC25A44, NPB, MATCAP2, SLC4A4, ZBTB22, EFS, BOD1, CCN5, FNDC3B, CH25H, BTD, FMNL2, KDSR, NCSTN, ENPP2, ATXN2, CTSL, CYTH2, ASCC3, GEM, KIF1B, BCL6, PCED1A, HTRA1, GDF10, SRGAP1, FKBP7, LTBP3, RASGEF1B, USPL1, ROCK2, SGK1, COL6A3, HMGCLL1, FXYD1, PCOLCE, SLC41A1, ING1, CFI, OBSL1, ZDHHC9, MYADM, RRAS2, SH3RF1, PDLIM4, THNSL2, FOXC1, NXN, SASH1, TNIP1, OLFML3, ZNF667, SERPINE1, MT1A, FEM1C, EPHX1, SLITRK4, TSC22D2, WLS, WNT3, NFATC2, TSPAN8, SHC1, GLDN, CPEB4, CPXM2, TSKU, RALGDS, GIPR, IPO7, NDEL1, CTNNAL1, CHIC2, MEX3D, USP47, MAFF, UGDH, DHRS3, NRXN2, PTH1R, CHSY3, SCARF2, ZNF267, CLIP1, TLR3, IGDCC4, NANP, GNG12, CP, DACT1, NBPF14, SMAD7, ZNF655, ITPRIPL2, EIF5, ITSN1, TCEA3, SLCO1C1, ENAH, MYC, RNF149, PTGDS, MAN2B2, SERPINH1, TENM4, NRN1, NCS1, OLFM2, COL18A1, PIM1, STK17A, IL7, CHST3, JAG1, ZNF12, SH3RF3, WFS1, HIP1, SPAG1, ACVR2A, CNOT4, IL6, KANSL1L, ITGB1, PTPN14, ZNF844, ST6GALNAC6, NFKBIZ, PLEKHG5, AEBP2, NGRN, PRELP, STING1, FMO2, ABL2, UBC, INHBB, RGS3, APOL4, TBC1D10A, DLGAP4, CCDC170, FBLN1, COQ10B, LRP3, ZNF429, IL33R, RAPGEF2, NUDT4, UNC50, WNT5B, HSPA12A, FOSL2, TIMP3, SERPINF1, KIAA1217, ETV7, GASK1B, ARMCX2, SLC7A2, THY1, OTUD4, NINJ1, PPM1N, ENG, SLC25A33, RGL2, UGGT2, AMMECR1L, RAB1A, DNAJB1, MPDZ, ANGPTL4, TGFBR3, SPSB1, RBMS3, DEGS1, CCBE1, WASL, TMEM150C, AKR1C1, NBPF10, PELO, ROR2, EIF4G1, NR2F6, GADD45G, HAS2, OLFML2A, TFPI, TBX2, COPS8, CFAP210, MARCKS, CANT1, CCN2, TSR1, ANTXR1, TMED5, GAS6, CAV1, EYA2, VEGFA, CCDC178, PDLIM5, GPRC5A, CPNE8, PXDC1, S100A16, ZDHHC1, ZBED1, CAMK2D, MAPK8, PPP2CA, IL1R1, PDLIM2, PLK3, IL34, NCOA7, NID1, KREMEN1, NFATC1, PNMA1, LIMCH1, ELL, LACC1, LOXL2, ECM2, SLC6A1, IL11RA, BPIFB4, EBF3, MAP3K6, GSN, TOMM34, EPB41L2, ARHGAP23, DPYSL3, EMP1, TM4SF1, PLEKHA5, RARA, AKIRIN2, ABL1, FRMD6, TULP3, SYNJ2, APOL2, RNF217, APBB2, FOXP1, TRAF3IP2, MAGED2, DSP, SNCAIP, APOL1, SVIL, NHSL1, PLA2G4A, IKBIP, BAIAP2, HIVEP2, CNN3, TMEM115, ITGBL1, PTGR1, ARIH1, ARC, GLI3, NAA15, NFKBIE, IWS1, ADAMTS1, CHMP4B, MED21, NRXN3, ADIPOQ, PAK1IP1, DENND2B, UBAP1, GFPT2, GSTA4, ACSM5, ATXN1, APOB, PFKFB3, TGFB2, CBLB, FDX1, SENP3, IFI44, TEAD2, CUEDC1, PICALM, FGFR3, PTPRM, PEA15, WNT4, PCGF2, EFEMP1

Column: BLOOD_BLD-2024-027692-mmc9.xlsx-Zhang_et_al-Unnamed_87
Genes (1746): DNAJB1, YAP1, DCBLD2, IFITM5, SPON2, TIGD6, ZFYVE21, RAB34, SLC25A12, GALT, SLC26A7, CCNL2, FAM20A, BMPR1A, TCTN1, TMEM131, MT2A, ZNF12, NID2, TFPI, RAI14, MAP4K4, FBLN1, VASN, HOMER3, PPP1R15B, MAP9, PARVA, RRBP1, TENM4, SGMS1, AGO3, CHRD, AMMECR1L, RND1, WWC2, MAST4, C7, CHST2, OLFM2, PRELP, SEMA3C, NRP2, DTX3L, WFS1, CLSTN2, TCEA3, STOM, EFHD1, TNRC6C, TGIF2, SLC4A2, IL18R1, RFTN2, TMEM165, CACNA2D1, CTSO, IFITM1, DYNC2LI1, IRX5, IDUA, CTSL, ARF4, PLIN1, MRC2, USP51, TMEM98, CCPG1, SIX2, UGGT2, S100A16, SLC22A17, DTX2, GAS6, ATP11C, ITGA10, GLG1, USP31, FYRD1, CYP27A1, LEPROT, WWTR1, ECM2, ATN1, ARL6IP5, NRSN2, SLC39A6, MAP3K6, GABPB2, TMEM179B, CYP4V2, P4HTM, APBB1IP, ERLIN2, MAGEH1, LEPR, BMP4, FBXO17, CLOCK, IRF2BPL, EMCN, TM9SF3, RCN3, ZFP36L1, NAPB, TAOK1, ATP6V0E1, NME3, CDO1, SLC7A10, SKI, RYK, DTWD1, TRIM52, OAS1, WNT4, GNAI1, COL5A2, FOSB, COPZ2, MID1IP1, FAIM, TPM1, ADAMTS7, NMRK1, SH3PXD2B, COL6A2, PFN2, IDH1, KCNK17, CRIM1, IGF1, EGLN2, BTN2A1, AFAP1L2, KLHL8, ARL3, RGL3, CILK1, IFT43, PLAAT4, MEGF8, MAN2B2, CAMK2N1, HECTD2, H2BC21, ENPEP, TNFSF10, ENTPD1, DNAJC17, TMEM218, PRRT3, CCN5, RARG, C2CD2L, PMS1, CADM1, TNFSF12, WIF1, PRDM5, THRA, LRP4, COL11A1, FMOD, TRIM55, UGP2, RGL2, FKBPL, EHD2, TPBG, MCMBP, ITPKC, SAV1, BTBD7, B3GALNT1, TBX3, FBLN7, SHISA4, MDFI, IGDCC4, PREPL, ADPRH, STAM2, SLC41A2, TMEM176A, LYPD3, JMJD6, KIAA1671, NDN, NLGN4X, NDRG1, PLXND1, RBFOX2, ZBTB38, SENP7, TRPC6, ALS2, TPRA1, THBS1, C1R, CEBPA, PDHX, GALNS, PHF2, ADD3, PRRX1, GPR180, CDC42EP1, TRIM69, CBY1, GDF10, CD40, SPRYD7, LAPTM4A, MCFD2, ARHGAP12, KITLG, DENND2C, LTN1, RBMS1, ANG, RNASEK, ZDHHC8, SLC41A1, DPT, ACTA2, SERPINF1, VCAN, ZNF565, LAMA4, PLEKHF1, FMO4, EDIL3, MAGEF1, TOB2, DYNLL1, NFAT5, IFI44, CCDC107, LGI4, JUNB, SGK1, NUCB1, MAP2K4, GEM, TEAD1, TMT1A, HMG20A, FMO2, COL7A1, SPP1, RCN1, PAM, NEO1, MYO1C, TXNDC15, CHSY3, PCGF2, EFEMP2, DYNC1I2, DZIP1, ANKIB1, ARSJ, TBC1D17, UACA, LRRC4C, FILIP1, EIF5, NABP1, LDLR, NHERF2, GPRC5B, PLK2, PLEKHS1, ZNF426, RBM12B, FBXO32, TRAFD1, MAPRE3, OBSL1, EGR2, TMEM248, DST, KREMEN1, USO1, MAML2, NRG2, RTN4RL1, COL4A1, FEZ2, BICC1, MMP16, IL13RA1, DENND2D, ASPH, PLXNB2, LMBRD1, CSAD, C1GALT1C1, ANK2, FAM20C, PHC1, MALL, SLC35E2B, ATP2B4, RAB24, NHLRC2, COL12A1, FAM149B1, FTO, FXYD1, DBP, TTC21A, BPIFB1, LENG9, PCED1A, RNF180, EXOC6B, ZHX1, HOOK2, HTRA1, ERF, RIC8B, TSPAN6, KCNE4, NBR1, PALM2AKAP2, HOXC9, CDH11, TRIM47, LURAP1L, KLK4, DEGS1, CD276, TRIM5, CDKN2AIP, CBX7, ZNF461, PCYOX1, SLC44A2, RGS3, SOCS1, HES1, KIAA0040, CCDC68, CNOT12, SLC66A3, HOXC6, ANPEP, KCTD12, MEX3D, PLEC, SH3D19, IRF2, FOXJ1, ZNF117, DRAM2, GPR153, MACO1, TNC, PAF1, TIMP3, HSD17B7, TNFRSF19, WDR86, COL5A3, HMGCS1, RAB31, RAB3IL1, SCARA3, FAM171A1, KLHL22, TRIP6, INHBB, OSTM1, COL15A1, SPRY4, BAIAP2, TGFBR3, TF, LRP1, COX7A1, PGF, ADIRF, TK2, ATP9A, ANGPTL2, COL6A3, CPQ, ZNRF3, ARL4D, SFRP4, TMEM50B, ZNF638, S100A11, TLR3, GIPC1, PELO, KHNYN, EFNB1, IGFBP7, AP5Z1, CHMP5, ST8SIA1, HMOX2, DMRTA1, DSTN, ITIH5, NR2F6, METTL25B, NDNF, OLFML1, SGPP1, ZNF608, LACTB2, TMEM119, PRAF2, MT1A, STEAP1, SMAD5, MLLT6, MAP1B, PLOD1, PSD3, PTGR1, CCN1, SUMF1, NKIRAS1, TMEM59, TPPP3, SCYL1, FOXC1, MOB3C, SNAPC1, MXRA5, CYB5D1, ANTXR1, HELZ2, MTSS2, STIM1, DOCK6, FGFR3, ANO10, JUN, PTX3, TSPAN18, VAV2, PCSK5, CASP7, PTPRS, CAV2, BTD, RAMP2, NAV3, B4GALT4, VEGFA, PWWP2A, LGALS3BP, SEPHS2, FBN1, COL1A1, IFNGR2, YIPF3, TMEM150C, SPOP, H6PD, COQ5, ZFP90, SIAE, NLGN2, ANKRD42, ASPA, POFUT1, DYNC1I1, IQSEC2, STRN3, XIAP, FAM13C, COL13A1, CLMN, RGS16, SOS1, WNT5B, CAMK2D, PLAC9, KDELR3, CCBE1, FRMD4A, BNIP3L, PNMA1, RCAN1, PARP14, BAG3, COLEC12, ANGPT1, KLHL25, MICA, NEK7, CNTFR, SLC27A1, LRP10, ARMCX1, TDO2, NOTCH3, BMP5, TMEM50A, TCF7L1, PLIN4, STXBP1, SLITRK4, ABCA9, ESM1, TANC1, RPUSD2, ZNF138, NID1, LIFR, PTH1R, MMP13, PLA2R1, SGCE, ZNF302, TSPAN7, PPIC, TOP3A, EGFLAM, TASOR, IL34, C1S, KCTD7, GLI3, PDGFRA, TRMT13, TMED7, HCFC2, CNTN1, GNG12, RHOD, RSPRY1, FKBP9, HIVEP2, SH3PXD2A, PER2, LMO4, CFI, SHC1, ELOVL6, SERTAD1, PARD3, NOC3L, SEMA6D, S1PR1, SCP2, PCLO, INPPL1, NEK1, COL3A1, GALNT11, GLT8D2, FNDC3A, BOD1, TRMT10A, TJP1, SYNPO2, BLZF1, FKBP10, NPHP3, ARB2A, ZNF559, SGCB, RBM43, HSD11B1, RSBN1L, PBX3, HDAC4, CHRDL1, ENKD1, FBXL12, ODF2L, GSN, TNS3, AKIP1, TRIP11, DLC1, BDH2, ACOX1, NT5C3B, GMDS, ALDH9A1, PLEKHA4, FAM110B, TENM2, PSENEN, IRF1, OSBPL5, FRZB, RHOBTB3, DIP2C, CLMP, GPC1, FZD7, VGLL3, CHST15, RND3, DRC4, IGFBP3, CDH15, FNBP1L, MGP, PLXNA1, ASTE1, TIMP4, FKBP14, SFRP5, HLA-F, WASL, TMTC3, CREB3L1, ACACB, TMEM254, ID3, EVI5, ANKFY1, PDZRN4, ECHDC2, EGR3, SLC49A3, SLC1A3, SQSTM1, SLC22A3, ARHGAP10, FARP1, DLG5, CRISPLD1, SNTB2, ARMCX2, FKBP7, JAM3, A4GALT, CTSC, INSC, PREX2, CHM, TMEM231, CDKN2B, ATF7, TEAD2, WBP1L, ABHD5, TBC1D12, VPS53, GPX8, SIRT1, RRAS, MARK4, ACP2, CYBRD1, TNFAIP6, KLHL36, AIFM2, NFE2L1, SORBS2, LRRC17, ABI2, TBX2, IER5L, MAGI1, IGF2, EFNA1, PPP1R14A, PARD3B, CSF1, FSTL1, RGMB, GOLM1, SLC9A1, PPFIBP1, PAPSS1, HSPA1B, P4HA1, MAP3K5, ZMYND11, DHX58, DPY19L1, PLAAT3, GNA11, FHL1, ZDHHC14, DNAJA1, HOXB7, PLK3, EGR1, ZNF827, GPX3, CEPT1, CYP2U1, DNAAF2, NCKAP5L, TINAGL1, CLU, PPFIA1, TRIM2, MMRN2, ZCCHC14, LMO7, MAPK3, JAK2, TMEM187, MTARC2, PMP22, IBSP, CD63, YIPF6, SEPTIN10, CACNA1A, FN1, STARD8, MYO6, LAMP1, PDGFRL, PLCL1, PDE1A, ARHGAP23, HP, PPFIA2, PAPPA, WFDC2, APOB, PIP4K2B, SCARB2, REEP3, ZNF441, SHPRH, SLC30A1, TM2D3, MOK, FOXD1, H2AJ, PALLD, HNMT, DNAJB2, CFD, RDX, FGFR1, LIMK2, CTDSP2, IGF1R, CNIH4, ID4, UGDH, LAMB1, CYP4X1, EPN2, BHLHE41, ERMARD, EXOC3L4, SLC4A4, CDC14B, ATF2, FTSJ3, TMEM108, ENDOV, ZCWPW1, IER3, MXRA7, CORO6, EPS8, TUSC3, GOPC, ZNF200, METRN, ARL1, BAMBI, HOXA3, GSTA4, PTGIS, DAAM2, EBF3, ADARB1, CDC42EP4, LZTS2, ITM2B, PCGF1, ARHGAP35, VKORC1L1, CCDC152, HIP1, EPHX1, PTPRK, LRRC10B, ING1, OPTN, SERTAD3, CXCL12, TTC28, TYW1, MCAM, ACSM5, SPPL2A, CBX8, PTPRF, NUPR1, APBB2, ENAH, FNDC4, MT1E, ZC3H7B, ERCC4, CAMSAP2, CCN2, ADH1B, ZDHHC5, DCLK1, OSBPL10, NUDT9, CYB561, UBE2H, SEC62, CCN6, VPS37A, TMTC2, EEA1, WNT3, NCAM2, ABI3BP, MYO1B, RHOB, BAD, BPNT2, ACVR1, RRAD, TRIP10, PID1, ERRFI1, ZFTRAF1, PGRMC1, ZNF17, RFTN1, PITX2, DNAJC27, TAOK2, SMYD4, TM2D2, CTSF, IGFBP4, RMI1, CPN2, PAPSS2, PDLIM2, ITSN1, TANK, IGFBP2, ETV7, PCOLCE2, KRIT1, SLC39A7, MARCKS, PDZD4, AGRN, SRPK2, INTU, PLCE1, KCNMB4, CD248, ACSS3, TBX15, MANEA, VCAM1, IL6ST, HILPDA, EMILIN1, SMCO4, ZFYVE16, TMEM67, APOL2, TMEM128, CBLN2, CNN3, TRMT1L, TRIM23, NGFR, CMYA5, TPM2, DNAJB4, STARD13, COL5A1, MTLN, DHRSX, AHDC1, FBXL7, PTPRM, LTBP2, TEX261, MYO1E, NDRG2, PLAT, RSPO3, GNAL, TMX3, HOXB2, NCSTN, ALPL, ANXA6, TMEM176B, PINK1, SMIM14, NRN1, CRYAB, CMTM8, EPB41L2, DENND2A, AKR1C2, CP, IGFBP6, CD200, POGLUT3, SERINC1, SOCS3, NLGN1, ADAMTS4, DYNC2H1, GPR88, PHLDA3, POLR3H, AMOTL2, ISLR, CAV1, MXRA8, PLA1A, TEAD3, ZNF585A, EPDR1, GAS1, NEDD9, ABL2, HSPG2, MID2, ZNF423, PTPN14, GLIS3, COL16A1, NR1H3, LDLRAD3, PRR3, MEX3B, TEF, TMX1, DHRS7B, CRISPLD2, SLC16A2, PTK2, SGPL1, AEBP1, BTN3A2, FHOD1, CNKSR3, RARS2, MAP2K6, UBR5, TSLIG3A, OAS3, NXT1, LTBP3, PTPN13, SLC26A2, SCRN2, KLHL9, DDIT3, ADAMTS2, OMD, ZNF667, ADAMTSL3, CERS5, TULP3, STAT6, SDF4, PIGV, EPAS1, ARMC5, NTRK2, CLSTN3, GHR, DPH3, MDK, WDR81, EYA1, BACE1, FGF7, CPXM2, SLC39A1, LOXL2, RNF217, FBLN5, NCAM1, IFNAR1, VEGFC, PLEKHG5, MRTFB, PARD6G, ZNF846, AFAP1, SNX27, ALDH3A2, RDH10, TMEM47, DIPK1A, OTUD7B, PRSS23, KLHL20, ACTN1, FGD6, EMC2, INSIG1, CADPS2, PGM3, ALDH1A3, MAP1LC3B, LUM, STEAP4, TXLNA, ARHGEF17, MATN3, TNFRSF11B, TMOD3, MFGE8, DMPK, PXDN, SLC27A3, PPP3CB, ADCY3, PLEKHH3, ACVR2A, MARK1, GBP1, VAMP5, PTN, AKT1S1, PLXNA4, IFT54, CDC42BPB, TAGLN, WLS, KDELR2, FAT3, RNF13, ZBTB4, ARHGAP31, EPB41L1, VWA1, SERTAD4, MAP4, EYA2, THNSL2, HDAC11, TMEM106B, CXCL14, MRGPRF, CD164, SEPTIN4, ALG12, NHSL1, CPED1, NFE2L3, CERCAM, NECAB1, IL17RC, SIDT2, WNT11, TGFB1I1, CTNND1, RXRA, HSPA1A, HERC4, SPTAN1, SLC35A2, TPST1, C2CD2, NXF1, COL1A2, ITGB5, CDKN1C, CMTM3, OGFOD1, CYB5A, ZFP36, TRAM1, CBFA2T2, NBL1, APOD, CCDC170, BMP1, RSPH3, CYP1B1, CES2, PLEKHG2, NMT2, BTN3A1, ANKRD35, PLS3, ADAMTS9, NFIX, IL1R1, MRPL32, PEX19, LIMA1, NEU1, NAV2, CETN3, TSKU, NR1D2, VGLL4, CHORDC1, CTTNBP2NL, NCKAP1, ARHGEF28, LIMCH1, OSMR, GALNT1, POFUT2, FMO3, TSPAN15, PDK4, SLFN11, DMD, ZC2HC1A, SLC35A5, MOCS2, MRFAP1, MAP1LC3A, NXN, KDM5B, PCDH18, LRP3, MYL5, LRRC1, PURA, AASS, CTSK, TPRG1, PTGDS, NMB, NSG1, TNFRSF1A, ACVRL1, MMP28, PGRMC2, ADRB1, CPE, MED31, SLIT3, NPTN, ZNFX1, TMTC1, CHST3, CCDC126, BCAR3, PEAR1, LACC1, PDGFRB, MARVELD1, FAT1, ITGBL1, DPY19L4, SPATA18, THY1, NFIC, APOL4, TIMP2, SLCO1C1, SNX21, TP53I11, FAM3C, STX12, SLC25A17, ATXN2, DNAJB9, CALCOCO1, PCGF3, MFN1, OLFML2B, PPARA, CRK, GJA1, EIF4G3, REEP5, TMEM37, ST6GALNAC6, CSRP2, RUNX1, EMP2, PCOLCE, LRIG3, RXRB, TIMMDC1, BPIFB4, GPM6B, ARHGAP42, IFI16, PDE8A, FCGRT, ZBED1, APOE, PIGP, LY6E, SYNE1, ARL13B, KIF3A, GZF1, IL10RB, COG6, TMEM53, ADAMDEC1, COL18A1, SPATA2, CRIP2, MAFB, SLC39A13, SPATA6, OSBPL1A, RBP1, RAB5B, CANT1, EID1, CCDC90B, DCN, CRYBG3, SERPINH1, PURB, FGFR2, ANK3, MSX1, AZI2, SEC31A, ANKRD50, SLC25A25, GNS, GTF2A1, WSB1, DOCK1, GNPTG, CALD1, ANTXR2, SCUBE1, NR1D1, KIAA0319L, DSEL, HS6ST1, LOX, CEP112, UNC50, PHF23, MAN1C1, DOCK7, KCTD10, ERAP1, MYOF, DMWD, DHRS3, FAM114A1, S100B, ALG14, POFUT4, ARID5B, ENPP1, TSPAN8, ZNF432, KLF4, ZNF320, GPR137, RAP2A, IRX2, MPZL1, NBPF1, CACHD1, DAPK2, TMEM87B, RHOQ, HSPA12A, H2BC12, CCDC80, TMEM129, CRY2, MMP14, TMEM43, PPP1R13B, FOS, NCKAP5, NT5E, SETBP1, OLFML3, GTF2H5, APOL1, AAMDC, SDC1, SEL1L, FER, INSIG2, STOML1, JKAMP, ZBTB20, SDC4, FLYWCH2, GLT8D1, SORBS3, CLIC4, MYLIP, NHS, FBLIM1, EPB41L4B, CTH, NCALD, SPARC, ABHD8, S100A13, PKD1, SOWAHC, EDEM3, GGPS1, ITPRIPL2, ABCA8, BMI1, RNF146, SYNPO, ANGPTL4, ZNF362, CTBS, CHPF2, ENPP2, TMEM150A, AGTR1, TLN2, ENDOD1, RARRES2, LPL, MRAS, SFRP1, HMGCL, RABGAP1, TGFBR2, SH3RF3, CHI3L2, SRPX, ZCCHC24, RAB2A, FAM120AOS, NQO1, PRKAR1A, SYDE1, STON1, CD81, SEPTIN8, PTPRG, SNED1, SGCG, DIO2, IL7, ZFHX3, ITGA1, PEAK1, TFE3, IFFO2, AHNAK, SPRED1, GYS1, ZFHX4, EFEMP1, TCTN3, LAMC1, ID1, ZNF322, MYO9A, MRPS6, IFITM2, RNF150, LASP1, NPB, ACTR10, DDR2, IRF3, IFIT1, TMEM54, EDNRB, TXNL4B, NUAK1, EBF1, IFI35, FZD8, FLOT1, ZNF576, NRP1, TSPAN4, STAT2, GPC4, SUSD1, ZC3H4, PPP2CB, DLX2, NFATC4, ZBTB37, FNDC3B, THBS2, SCAPER, DLX5, MLF1, PTTG1IP, TWIST1, SLC1A5, ALAS1, TSPAN3, MPDZ, FAM43A, GABRE, HAAO, SPRY1, FAS, HES4, BGLAP, PLSCR4, MYO10, CSKMT, SCD5, FAM219A, GPD1L, EFNA5, EXT1, RNFT1, NR2F1, GBP3, RRAGA, OBI1, DZIP3, CDC42EP5, GINM1, ZNF460, DIPK1C, FAM13A, TMEM64, RASD1, DSP, CBLB, NFIB, HEXIM2, SNTA1, FRMD6, COL28A1, TP53I3, EML1, CREBL2, ENGASE, CALU, OSR2, EGFR, SPATA20, SUSD2, NRXN3, POLI, HFE, ATF3, MANBAL, APPBP2, PTGES, PER3, APOL6, SNX7, SMOC1, KLHL18, SULF1, GOLGA2, ZNF446, GFRA1, ZNF532, ROCK2, TM9SF4, GABARAPL2, NR2F2, MAP4K3, HOXA6, EXTL2, PTPRD, RARRES1, NLGN4Y, TIAM2, RASL11A, PRKCA, LOXL1, NFE2L2, CNP, CRH, PLEKHA5, RHOC, ADAMTS10, ENC1, SMPD1, ZNF462, MICALL2, SSPN, SELENBP1, IFT46, RMDN2, SMARCA1, LINGO1, SNAI1, DDX3X, SPATS2L, MMP2, FMNL2, KRCC1, DCAF10, ZNF324, BGN, GASK1B, TUBG2, TWSG1, EPM2AIP1, LRATD1, SLC25A43, ASAP3, TMEM204, TUG1, TBL2, GTPBP2, HEXIM1, GADD45B, SENP6, NT5DC1, RSPO1, LPP, SCML1, EMC7, PKNOX1, HYAL2, CMTM4, LRP11, PLEKHH2, THSD7B, FNDC1, SSTR2, MCC, UTP14C, COL14A1, RIGI, TSC22D1, RUNDC1, AP1AR, SEPTIN11, BCAR1, LTBR, RBMS3, WDR20, LPAR6, MACROH2A2, NOP2, SNCAIP, SLC16A4, CTR9, IFT38, PODN, CCDC127, SMUG1, ZNF689, BMPR2, GLDN, SP100, SATB2, MAF, LRRC32, STK3, THAP6, CHST14, LRCH3, C1QTNF1, RAB12, ZC3H6, PLA2G5, ABCA6, COL8A1, SLC35F5, HIPK3, CDC50A, TMEM45A, UBA3, TMEM132C, HOMER1, H4C16, MEIS3, FKRP, LTBP4, COL4A2, GXYLT2, FERMT2, GSTM3, HK2, BOC, E2F6, APP, PDE4DIP, SH3RF1, PPARG, ZNF436, BET1, MAP7D3, NFKBIZ, WTIP, SLPI, IL11RA, SERPING1, CNPY4, EIF4A2, SPAG16, PRICKLE2, NNMT, LARP6, CHL1, PTGFR, ZNF429, SVEP1, TPD52L1, TBC1D16, BMPER, WDR35, EXT2, CISH, DPM1, LMNA, NECAB3, LAMB2, RGL1, C1RL, SLC35B2, VPS13B, ALKBH5, BRMS1L, CD151, EPHA2, PROCR, SHC2, FZD5, SNAPC3, ZNF280D, ADAMTS1, DPYSL3, SLIT2, SLC2A10, GRINA, LBP, NPR2, MTIF3, PNPLA2, MAGT1, OLFML2A, MIIP, SNX1, HSPH1, GGT5, ITGA8, PIAS3, MYL9, UNC5B, CYB5R3, IKBIP, WASF3, STK39, PMEPA1, ERGIC2, SLC46A3, SBF2, MEIS2, SCARF2, ZNF513, SASH1, TESK1, ZNF154, ABCC9, CYP20A1, SEMA7A, CFL2, IFRD1, MAN1B1, SPARCL1, IFITM3, SOD3, COL6A1, FAM89A, ITGB1, PXDC1, MT1M, KAZN, CPD, SLC6A1, HOXB3, SLC67A1, LFNG, PHF13, NIT1, PHLDB3, HMGCLL1, ARHGEF10, DUSP1, CFH, SLFN12, DENND2B, CHAD, TM2D1, TSPAN31, NRXN2, PJA1, FZD1, ENG, TRIM4, EGLN1, SMOC2, SIX1, GABBR1, LRRK1, SMARCD3, IGFBP5, SLFN5, SLC7A2, SAMD9L, ZNF626, RUNX1T1, ZNF664, MEGF10, PPP2R3A, PLD1, CCND1, RBM7, ACVR1B, IRGQ, PLA2G4A, PODNL1, ADIPOQ, ROR2, PTGFRN, EFS, MAGED2, GLIS2, TNFAIP2, ATAD1, MGMT, SYNM, YIPF5, DCUN1D4, TRABD2B, ZSCAN30, CREB3
